Paper: PMC7149887
Gene lists read by software from the paper's tables and supplementary files (Rummagene). Names were converted to human gene symbols, whatever the organism studied; row order is not kept.

Column: 12906_2020_2900_MOESM4_ESM.xlsx-Table_S2-Unnamed_2
Caption: ATP binding site of different proteins, which are listed in Table 4, S1 and **S2**  Additional file 4
Genes (55): ABCB1 ABCC1 ABCG2 ACHE ACP1 AKR1B1 ALOX12 ALOX15 ALOX5 ALPI APEX1 APOBEC3G APP BACE1 CA3 CA4 CA7 CBR1 CCR4 CDK6 CREB1 CYP19A1 CYP1A2 CYP1B1 CYP2C9 DAPK1 ESRRA FASN FLT3 GLO1 GPR35 INSR KDM4E MAOA MAPT MPG MYLK NAE1 NEK6 NMUR2 NOX4 NUAK1 OPRD1 P4HB PGF PIK3CG PKN1 RPS6KA3 SMAD3 ST6GAL1 SYK TNKS TOP2A TTR XDH

Column: 12906_2020_2900_MOESM3_ESM.xlsx-Table_S1-Unnamed_2
Caption: with the ATP binding site of different proteins, which are listed in Table 4, **S1**  Additional file 3
Genes (59): AKR1C1 AKR1C2 AKR1C3 ATIC CA1 CA12 CA14 CA2 CA3 CA4 CA5A CA5B CA6 CA7 CA9 CES1 CES2 COMT DAO DDO ERN1 FTO FUT4 FUT7 GABRB1 GPR35 IGFBP1 IGFBP2 IGFBP3 IGFBP4 IGFBP5 IGFBP6 KDM2A KDM3A KDM4A KDM4E KDM5C KDM6B LDHB NEU3 P4HA1 P4HTM PGD POLA1 POLB RARB RARG SELE SELL SELP SERPINE1 SLC22A6 SLC7A11 SMAD3 SRD5A2 ST3GAL3 TOP1 TPMT TTR
